Paper: PMC11773789
Source: Rummagene, which extracts columns of genes from supplementary tables. Genes are given as human symbols even where the study used another organism, and not in the table's order.

Column: 13048_2025_Article_1600.nxml-Table_3-Betweenness; 13048_2025_Article_1600.nxml-Table_3-Closeness; 13048_2025_Article_1600.nxml-Table_3-Degree; 13048_2025_Article_1600.nxml-Table_3-DMNC; 13048_2025_Article_1600.nxml-Table_3-EPC; and 2 more
Genes (22): BCL2A1 CCR1 CDK5R1 CREBBP CXCR1 CXCR2 CYP1B1 EGLN1 FKBP5 GSK3B JUN MCL1 MMP9 MPEG1 NAMPT PFKFB3 PTAFR PTGS2 PYGL STAT6 TLR4 TLR8
